Gene lists read by software from the paper's tables and supplementary files (Rummagene). Names were converted to human gene symbols, whatever the organism studied; row order is not kept.

Genes (5): GAPDH GHR HPRT1 IGFALS IGFBP3
Column: fragi-04-1261121.nxml--Target
Caption: miRNA quantification were designed using miRprimer (Busk, 2014). Primer sequences can be found in **Table 2**  qPCR Primer SequencesGAPDHmir-465bSNORD66SNORD70GHRIGF-1IGFBP3IGFALSHPRT

Paper: PMC10594992
